Paper: PMC7497311
Gene lists read by software from the paper's tables and supplementary files (Rummagene). Names were converted to human gene symbols, whatever the organism studied; row order is not kept.

Column: 10555_2020_Article_9879.nxml--Protein
Caption: The human SLC**2**  The human organic anionic and cationic transporters: Gene name, corresponding transport protein, tissue distribution and main substrates [9–12]OCT1OCT2OCT3OCTN1OCTN2OAT1OAT2OAT3OAT7OAT5OAT4URAT1OAT10OCT6
Genes (8): SLC22A10 SLC22A4 SLC22A13 SLC22A5 SLC22A7 SLC22A12 SLC22A9 SLC22A8
